Paper: PMC8101994
Source: Rummagene, which extracts columns of genes from supplementary tables. Genes are given as human symbols even where the study used another organism, and not in the table's order.

Column: pbio.3001199.s011.docx-0-Marker
Caption: **S3 Table**  List of antibodies used for mass cytometry.List of antibodies used in this study including clones, metalTag, and suppliers.(DOCX)  Click here for additional data file
Genes (23): CCR10, CCR4, CCR6, CCR7, CD27, CD28, CD38, CD4, CD69, CD7, CD8A, CXCR3, CXCR4, ENTPD1, FAS, ICOS, IL7R, ITGAE, KLRB1, PECAM1, PTPRC, SELL, TIGIT
